Paper: PMC7387529
Source: Rummagene, which extracts columns of genes from supplementary tables. Genes are given as human symbols even where the study used another organism, and not in the table's order.

Column: 41598_2020_Article_69540.nxml--Unnamed_0
Caption: In the 2D culture, L-MSCs had a typical spindle-like shape (Fig. **1**)  Expression of surface markers in 2D (fourth passage) and 3D (seven days) L-MSC and RPE cell cultures2D culture*CD11bCD14CD19CD29CD34CD90CD45CD105
Genes (6): THY1 CD34 CD14 CD19 ITGB1 PTPRC
